Paper: PMC6970238
Gene lists read by software from the paper's tables and supplementary files (Rummagene). Names were converted to human gene symbols, whatever the organism studied; row order is not kept.

Column: ott-13-465.nxml--Haplotypes
Caption: As shown in **Table 3**  The Frequency of Inferred Haplotypes of HMGA2 Gene Based on Observed Genotypes and Their Association with the Neuroblastoma SusceptibilityGATGACGCTGCCAATAACACTACC
Genes (5): QPCT, GLS, SERPINA1, GUCY2C, GLYAT
